Paper: PMC12186250 (part 4 of 4)
Gene lists read by software from the paper's tables and supplementary files (Rummagene). Names were converted to human gene symbols, whatever the organism studied; row order is not kept.

Column: NIHMS2085662-supplement-6.xlsx-Table_S6A-gene
Genes (74): CHCHD10 THBD POMP MT-ND3 MYL9 IGFBP4 CST1 APOA2 GNG11 TFPI SRM MMP11 ANKRD1 B2M KDR HAS2 HSP90B1 HAPLN1 CTSV SPX MT2A VIM IGFBP2 MYL7 ACTC1 GYPE HAND1 ID4 FKBP1A TFPI2 BRI3 ID1 MT-ATP6 VAMP8 PERP DERL3 KRT8 TPM2 SOX4 CITED4 FN1 NPPB IFI16 LHX1 PCOLCE RAMP2 TAGLN ITGB1 COL1A1 NRP2 MAP2K2 PPP1R14B MEF2C CTNNB1 H1-10 TPM1 MYL12A CALB2 CCN2 PRDX1 CCL2 CCN1 ENO3 APOA1 EIF1AY IER2 MT-ND4 ETV2 GYPB KRT18 SKAP2 HHEX CHCHD2 PMP22

Column: NIHMS2085662-supplement-6.xlsx-Table_S6B-gene
Genes (150): CDKN1A BNIP3 MYLK SPARC IER3 FUS RGS5 BTG2 VMP1 CCN1 SOD3 LDB3 CRYAB HES1 RBP1 TFRC SRP14 EGR1 ADGRB2 PGAM1 APOE CAV2 HMGN2 BTG1 MYH7 MYL12A NPPB SH3BGR LMO4 IER2 STING1 HNRNPH1 COL1A2 MYL6 SCN5A RPS2 EIF1AY GPC1 AK4 PLN MGST1 MYBPC3 KRT19 ATP13A3 PDLIM3 NREP IFITM3 CCND2 CORIN JUNB GADD45G TMSB4X SLC2A3 TAGLN ANGPT1 LMOD2 ENO3 STRIP2 PEG10 MYH6 ANKRD1 ENO1 MIF MYL3 PROS1 FXYD1 GOLIM4 IFITM2 MDK S100A11 ARLN ABCA7 TPI1 FRMD4B ALDOA MT-ATP6 KRT18 RBBP4 NPPA CSRP3 PGK1 AHNAK2 AKR1B1 TNNT2 RRAD ANKRD45 HNRNPM GYG1 FHL1 BEX1 PDE4DIP DSTN CHCHD2 SLMAP FBN2 TNNI3 PAM MEIS2 RPS19 NAV1 RND3 YAP1 TNFRSF12A MYL2 COL5A2 SOCS3 LDHA RHOBTB3 CTNNB1 IGFBP7 LAD1 ZMAT3 TIMP1 KRT8 YBX3 CCN2 CLDN6 A2M PDLIM2 LBH ENO2 PDGFRA SMS ACTA1 IGF2 GAPDH IGFBP2 SYNPO2L KCNA5 PBX1 VCAM1 EZR CAV1 FAM162A HMGN3 CRIP1 MASP1 SLC35D3 PPP1R1A S100A10 HLA-C ATF3 THBS1 MT-ND3 FOS FABP3 SLC16A3 COL2A1 TNNT1 COL1A1
